Source: Rummagene, which extracts columns of genes from supplementary tables. Genes are given as human symbols even where the study used another organism, and not in the table's order.

Genes (13): ARPC3, CDH5, DIAPH1, DIAPH2, DSG2, GAPDH, ITGB8, MACF1, MID1, RAC2, THBD, THBS1, VCL
Column: pone.0068117.s002.doc-0-Gene_Symbol
Caption: fold-change or log2 fold change relative to control RNA used as the calibrator. In **Table S1**  Gene Name, Gene Symbol and Assay ID (Applied Biosystems) of genes analyzed by real time PCR. (DOC)  Click here for additional data file

Paper: PMC3708925
